Paper: PMC11547106
Source: Rummagene, which extracts columns of genes from supplementary tables. Genes are given as human symbols even where the study used another organism, and not in the table's order.

Column: ijms-25-11823.nxml-Table_2-Primer_Symbol
Genes (5): PNLIP, RNASEK, SETMAR, NNT, SLC23A1
